Gene lists read by software from the paper's tables and supplementary files (Rummagene). Names were converted to human gene symbols, whatever the organism studied; row order is not kept.

Genes (20): POLR1D, LIG1, RPL21, TUT4, DNAJA2, TRIQK, ACAA2, KLHL8, ST3GAL6, BCS1L, TMEM59, SEC14L1, RIOK3, MFSD12, AMPD2, CCDC125, SLC35A3, EIF3D, POLR2J, GATD3
Column: fphar-16-1495020.nxml-TABLE_3-Symbol

Paper: PMC11911336
